Paper: PMC11059687
Source: Rummagene, which extracts columns of genes from supplementary tables. Genes are given as human symbols even where the study used another organism, and not in the table's order.

Column: 13023_2024_Article_3195.nxml-Table_1-Gene
Genes (10): GLB1, GNS, HGSNAT, IDS, ARSB, IDUA, GALNS, ARSK, HYAL1, NAGLU
